Source: Rummagene, which extracts columns of genes from supplementary tables. Genes are given as human symbols even where the study used another organism, and not in the table's order.

Genes (5): MITF, NMI, ARIH1, CS, CSF1R
Column: giad098.nxml--Unnamed_0
Caption: was directly trained on the model, the 4 imputation indicators were ARI, 0.681; NMI, 0.**7**  Using multiple metrics to measure scNTImpute’s transfer learning performanceARINMIMIRICSFMS

Paper: PMC10673642
